Paper: PMC5504716 (part 3 of 3)
Source: Rummagene, which extracts columns of genes from supplementary tables. Genes are given as human symbols even where the study used another organism, and not in the table's order.

Column: 12967_2017_1252_MOESM2_ESM.xlsx-Table_S5_Gene_Sets_AML-NR-Unnamed_98
Caption: was performed. Cell suspensions (from viably frozen cell suspensions) were stained as previously described [**2**]  Additional file 2. Supplemental tables
Genes (31): PIK3R6, DLL1, ARHGEF11, LAT2, CSK, CSF1R, ILK, CTSB, PKN1, LRP8, CNP, IL11, HSF1, ZFP36, LAMTOR1, ZNF516, RNF144B, IRF7, EHMT1, MAPKAPK3, IER2, ENG, PIM1, MAP2K2, PTPA, PPT1, PLAUR, DNAJB1, MAPK3, PPP2R5B, NCOR2

Column: 12967_2017_1252_MOESM2_ESM.xlsx-Table_S5_Gene_Sets_AML-NR-Unnamed_99
Caption: was performed. Cell suspensions (from viably frozen cell suspensions) were stained as previously described [**2**]  Additional file 2. Supplemental tables
Genes (27): ITPRIP, IL11, MTCL2, MAP2K7, CSF1R, NCOR2, PKN1, NELFE, PLXNA4, ILK, SNX33, VEGFA, ICAM1, PPT1, FKBP8, DDIT4, RAPGEF5, MAP2K3, TESC, LGALS1, PTBP1, JAK3, ITGB2, PPP2R5B, MAPK7, PIN1, MAPK3

Column: 12967_2017_1252_MOESM2_ESM.xlsx-Table_S5_Gene_Sets_AML-NR-Unnamed_100
Caption: was performed. Cell suspensions (from viably frozen cell suspensions) were stained as previously described [**2**]  Additional file 2. Supplemental tables
Genes (26): CTSB, JUNB, LAMTOR1, PSMB3, MAPK3, RIN1, HSF1, ITPRIP, LGALS9, GMFG, ARHGEF11, RARA, COMT, MICAL2, DDIT3, DDIT4, IL15RA, PPT1, PKM, MAP2K2, ILK, MAP2K7, CSK, IGFBP4, MAPK7, PPP2R5B

Column: 12967_2017_1252_MOESM2_ESM.xlsx-Table_S5_Gene_Sets_AML-NR-Unnamed_101
Caption: was performed. Cell suspensions (from viably frozen cell suspensions) were stained as previously described [**2**]  Additional file 2. Supplemental tables
Genes (25): PPT1, ICAM1, JUND, PYGO1, MAPK7, LRP8, MICAL2, CTSB, MAPK3, ZNF516, PSMB3, RNF152, IL15RA, ITGB2, MAP2K3, ADAMTSL4, IL11, MAP2K2, ITPRIP, NELFE, DUSP1, POR, PIK3R6, PSMC4, PLAUR

Column: 12967_2017_1252_MOESM2_ESM.xlsx-Table_S5_Gene_Sets_AML-NR-Unnamed_102
Caption: was performed. Cell suspensions (from viably frozen cell suspensions) were stained as previously described [**2**]  Additional file 2. Supplemental tables
Genes (24): VEGFA, IL11, MAP2K7, JAK3, CSK, PSMD3, DAP, MAPK7, MAPK3, RARA, CTSB, PKN1, MAP2K3, PSMC4, DDIT3, ILK, SLC26A6, PYGO1, FKBP8, PLEKHG2, POR, DUSP2, ICAM1, BRPF1

Column: 12967_2017_1252_MOESM2_ESM.xlsx-Table_S5_Gene_Sets_AML-NR-Unnamed_103
Caption: was performed. Cell suspensions (from viably frozen cell suspensions) were stained as previously described [**2**]  Additional file 2. Supplemental tables
Genes (26): PKN1, MAPK7, ROMO1, MICAL1, INPPL1, LRRK1, DAP, TRIM8, IRF7, JUNB, IL11, LRP8, ILK, DUSP1, HERPUD1, HSF1, TMED9, PSMB3, MTCL2, MAP2K7, CTSB, MAPK3, PLEKHG2, PSMD3, CTSA, SLC26A6

Column: 12967_2017_1252_MOESM2_ESM.xlsx-Table_S5_Gene_Sets_AML-NR-Unnamed_104
Caption: was performed. Cell suspensions (from viably frozen cell suspensions) were stained as previously described [**2**]  Additional file 2. Supplemental tables
Genes (25): JUND, ARHGEF11, RIN1, DDIT4, PSMC4, MAFB, PSMD3, CSK, SLC26A6, ADAMTSL4, PYGO1, IRF7, MAPK7, MAP2K7, MAPK3, PPP2R1A, HERPUD1, LGALS9, MAP2K2, PSMB3, IL11, DUSP2, JAK3, ITGA5, ILK

Column: 12967_2017_1252_MOESM2_ESM.xlsx-Table_S5_Gene_Sets_AML-NR-Unnamed_105
Caption: was performed. Cell suspensions (from viably frozen cell suspensions) were stained as previously described [**2**]  Additional file 2. Supplemental tables
Genes (25): ITGAM, JUNB, TRPV4, RNF152, PYGO1, MAP2K2, PTPA, DLX3, IRF5, PTBP1, MAP2K3, PSMD3, PTGIR, RNF144B, IL11, ILK, BRPF1, LRRK1, CYC1, MAPK3, PPP2R5B, MAPK7, PSMC4, HERPUD1, VEGFA

Column: 12967_2017_1252_MOESM2_ESM.xlsx-Table_S5_Gene_Sets_AML-NR-Unnamed_106
Caption: was performed. Cell suspensions (from viably frozen cell suspensions) were stained as previously described [**2**]  Additional file 2. Supplemental tables
Genes (23): ILK, TRIM8, MAPK7, DDIT3, CSF1R, ITGA5, JUND, IRF7, IL11, INPPL1, PSMD3, IRF5, ITGB2, TESC, G0S2, PPP2R5B, STK40, INTS1, MAP2K7, MAP2K2, LGALS9, LRP8, MICAL1

Column: 12967_2017_1252_MOESM2_ESM.xlsx-Table_S5_Gene_Sets_AML-NR-Unnamed_107
Caption: was performed. Cell suspensions (from viably frozen cell suspensions) were stained as previously described [**2**]  Additional file 2. Supplemental tables
Genes (25): JAK3, TET3, BRPF1, ILK, MAFB, DAP, IRF7, IRF2BP2, LRP8, MIDN, ICAM1, INPPL1, ITGB2, IGFBP4, IRF5, INTS1, CSF1R, DDIT4, GAB2, PSMC4, PTBP1, PYGO1, CTSB, MAP2K3, ENG

Column: 12967_2017_1252_MOESM2_ESM.xlsx-Table_S5_Gene_Sets_AML-NR-Unnamed_108
Caption: was performed. Cell suspensions (from viably frozen cell suspensions) were stained as previously described [**2**]  Additional file 2. Supplemental tables
Genes (22): JARID2, MAP2K7, ILK, TRIM8, TRPV4, IL11, NELFE, IRF7, POR, PTBP1, DAP, IRF5, DLX3, CXCR4, PSMB3, JAK3, RNF152, ARHGEF11, ITGA5, INTS1, PIK3R6, GAB2

Column: 12967_2017_1252_MOESM2_ESM.xlsx-Table_S5_Gene_Sets_AML-NR-Unnamed_109
Caption: was performed. Cell suspensions (from viably frozen cell suspensions) were stained as previously described [**2**]  Additional file 2. Supplemental tables
Genes (27): SRGAP3, PSMC4, CXCR4, ARHGEF11, IRF5, G0S2, GATAD2A, PTPRE, LRP8, DAP, PTBP1, MAPKAPK3, ILK, ITGB2, TFEB, SLC26A6, IRF7, HERPUD1, IL11, CHST11, STK40, PTGIR, TESC, CSK, JUNB, ITGAM, MAFB

Column: 12967_2017_1252_MOESM2_ESM.xlsx-Table_S5_Gene_Sets_AML-NR-Unnamed_110
Caption: was performed. Cell suspensions (from viably frozen cell suspensions) were stained as previously described [**2**]  Additional file 2. Supplemental tables
Genes (24): PKN1, ICAM1, DDIT3, ENG, PSMC4, TRIM8, FAM20C, PTGIR, ITGB2, DAP, ITGA5, IRF7, MAPKAPK3, NIBAN2, DLX3, RARA, ITGAX, IL11, IRF5, ILK, TET3, CYC1, PTBP1, QSOX1

Column: 12967_2017_1252_MOESM2_ESM.xlsx-Table_S5_Gene_Sets_AML-NR-Unnamed_111
Caption: was performed. Cell suspensions (from viably frozen cell suspensions) were stained as previously described [**2**]  Additional file 2. Supplemental tables
Genes (24): ILK, NELFE, ITGB2, GAB2, ITGA5, ARHGEF11, MAPK3, DDIT3, JUND, IRF7, LAMTOR1, MAFB, MAPKAPK3, POR, LRP8, PLEKHG2, TESC, PSMD3, NR4A3, IQSEC1, C2CD2L, IL10RA, INPPL1, IRF5

Column: 12967_2017_1252_MOESM2_ESM.xlsx-Table_S5_Gene_Sets_AML-NR-Unnamed_112
Caption: was performed. Cell suspensions (from viably frozen cell suspensions) were stained as previously described [**2**]  Additional file 2. Supplemental tables
Genes (24): PTBP1, TFEB, ROMO1, JAK3, IRF7, CXCR4, ITGB2, PPP1CA, TET3, NELFE, RGL2, MAP2K2, ITGA5, LRP8, INPPL1, E2F4, PSMB3, CHST11, LAMTOR1, CORO7, MAPK7, DDIT3, TESC, ARHGEF11

Column: 12967_2017_1252_MOESM2_ESM.xlsx-Table_S5_Gene_Sets_AML-NR-Unnamed_113
Caption: was performed. Cell suspensions (from viably frozen cell suspensions) were stained as previously described [**2**]  Additional file 2. Supplemental tables
Genes (23): RAB13, RGL2, INPPL1, MAPKAPK3, JAK3, CXCR4, PSMC4, MAP2K2, ZMIZ1, ARHGEF11, ITGA5, PTBP1, RARA, PTGIR, SSH3, EGLN3, JUNB, THOC6, DDIT3, PSMB3, MAP2K3, NIBAN2, NELFE

Column: 12967_2017_1252_MOESM2_ESM.xlsx-Table_S5_Gene_Sets_AML-NR-Unnamed_114
Caption: was performed. Cell suspensions (from viably frozen cell suspensions) were stained as previously described [**2**]  Additional file 2. Supplemental tables
Genes (25): MAP2K7, MAFB, PSMD3, DDIT3, ARHGEF11, MAPKAPK3, RAB5C, PSMC4, RGL2, JUNB, JAK3, MAP2K3, FAM20C, NR4A3, PPP2R1A, TFEB, IRF5, LRP8, RALGDS, DLL1, JUND, RARA, TRIM8, PLEKHG2, LAIR1

Column: 12967_2017_1252_MOESM2_ESM.xlsx-Table_S5_Gene_Sets_AML-NR-Unnamed_115
Caption: was performed. Cell suspensions (from viably frozen cell suspensions) were stained as previously described [**2**]  Additional file 2. Supplemental tables
Genes (26): BAG6, SH2B3, LGALS9, CXCR4, PTGIR, ITGB2, LAMP1, PSMD3, PPP1CA, TESC, ITGA5, RARA, LRRK1, BRPF1, JARID2, MAP2K7, TRIM8, HERPUD1, DPYSL2, LRP8, E2F4, JAK3, PTPA, TFEB, JUND, RANBP1

Column: 12967_2017_1252_MOESM2_ESM.xlsx-Table_S5_Gene_Sets_AML-NR-Unnamed_116
Caption: was performed. Cell suspensions (from viably frozen cell suspensions) were stained as previously described [**2**]  Additional file 2. Supplemental tables
Genes (26): RGL2, LGALS9, ITGB2, JAK3, LAMTOR1, ITGA5, HERPUD1, THOC6, EGLN3, JUNB, ILK, ZMIZ1, CXCR4, NR4A3, DDIT3, RARA, PTPRE, BRPF1, HBEGF, RABGGTA, PTGIR, LAMP1, RANBP1, CHCHD2, CSF1R, TRIM8

Column: 12967_2017_1252_MOESM2_ESM.xlsx-Table_S5_Gene_Sets_AML-NR-Unnamed_117
Caption: was performed. Cell suspensions (from viably frozen cell suspensions) were stained as previously described [**2**]  Additional file 2. Supplemental tables
Genes (27): HBEGF, TRIM8, MAPKAPK3, JUNB, LAIR1, IL11, JUND, LAMTOR1, PPP2R1A, BAG6, DLL1, ALYREF, USP5, E2F4, MAFB, TOM1, DPYSL2, RAPGEF5, JARID2, EGLN3, LRRK1, LRP8, ITGB2, RGL2, DDIT3, FAM32A, LGALS3BP

Column: 12967_2017_1252_MOESM2_ESM.xlsx-Table_S5_Gene_Sets_AML-NR-Unnamed_118
Caption: was performed. Cell suspensions (from viably frozen cell suspensions) were stained as previously described [**2**]  Additional file 2. Supplemental tables
Genes (26): PPT1, RCVRN, NELFE, PSMB3, JUND, LAMTOR1, LGALS1, JAK3, TRPV4, JUNB, RAB13, LAMP1, RARA, C2CD2L, CXCR4, ILK, XKR8, DLL1, PTPA, ZMIZ1, RABGGTA, LGALS9, MAFB, AATF, LRP8, DLX3

Column: 12967_2017_1252_MOESM2_ESM.xlsx-Table_S5_Gene_Sets_AML-NR-Unnamed_119
Caption: was performed. Cell suspensions (from viably frozen cell suspensions) were stained as previously described [**2**]  Additional file 2. Supplemental tables
Genes (26): RGS1, CHCHD2, FAM20C, LGALS9, INPPL1, RARA, EGLN3, ITPRIP, DLL1, TESC, AGTRAP, PSMC4, LGALS1, GSDMD, DUSP1, LAMP1, RGL2, BRPF1, JUND, NR4A3, JARID2, BAG6, CSF1R, DLX3, ENG, JAK3

Column: 12967_2017_1252_MOESM2_ESM.xlsx-Table_S5_Gene_Sets_AML-NR-Unnamed_120
Caption: was performed. Cell suspensions (from viably frozen cell suspensions) were stained as previously described [**2**]  Additional file 2. Supplemental tables
Genes (23): JUNB, NR4A3, DLL1, TRIM8, TET3, FAM32A, DAP, LGALS9, EIF4G1, ARHGEF10L, NELFE, CXCR4, MAFB, LIMK1, ALYREF, DPYSL2, LGALS1, TESC, SH2B3, PKN1, BAG6, ARHGEF11, RARA

Column: 12967_2017_1252_MOESM2_ESM.xlsx-Table_S5_Gene_Sets_AML-NR-Unnamed_121
Caption: was performed. Cell suspensions (from viably frozen cell suspensions) were stained as previously described [**2**]  Additional file 2. Supplemental tables
Genes (21): NELFE, DUSP1, MAPK3, TRPV4, CHCHD2, RARA, HBEGF, EGLN3, PPT1, LGALS9, PSMD3, MAPKAPK3, RGS1, JUND, MAFB, AATF, DLX3, TET3, RABGGTA, DLL1, PTGIR

Column: 12967_2017_1252_MOESM2_ESM.xlsx-Table_S5_Gene_Sets_AML-NR-Unnamed_122
Caption: was performed. Cell suspensions (from viably frozen cell suspensions) were stained as previously described [**2**]  Additional file 2. Supplemental tables
Genes (22): BRPF1, MAPK7, LGALS3BP, TESC, TET3, FBXO6, EGLN3, TFEB, FAM13A, LRRK1, ITPRIP, ENG, DDIT3, RARA, DLX3, LGALS1, DUSP1, NELFE, NR4A3, LIMK1, ARHGEF11, ALYREF

Column: 12967_2017_1252_MOESM2_ESM.xlsx-Table_S5_Gene_Sets_AML-NR-Unnamed_123
Caption: was performed. Cell suspensions (from viably frozen cell suspensions) were stained as previously described [**2**]  Additional file 2. Supplemental tables
Genes (18): TFEB, TESC, LAMTOR1, RARA, DLL1, PTPRE, CXCR4, PKN1, CTSB, NR4A3, LRRK1, AATF, TRIM8, NELFE, ITGB2, EIF4G1, LGALS9, NUAK2

Column: 12967_2017_1252_MOESM2_ESM.xlsx-Table_S5_Gene_Sets_AML-NR-Unnamed_124
Caption: was performed. Cell suspensions (from viably frozen cell suspensions) were stained as previously described [**2**]  Additional file 2. Supplemental tables
Genes (19): MAPKAPK3, SRGAP3, NELFE, ENG, RARA, DUSP1, TRPV4, NR4A3, PTGIR, MAFB, MAP2K7, LGALS1, LGALS9, TET3, MAPK3, LIMK1, TFEB, EIF4EBP1, ERGIC1

Column: 12967_2017_1252_MOESM2_ESM.xlsx-Table_S5_Gene_Sets_AML-NR-Unnamed_125
Caption: was performed. Cell suspensions (from viably frozen cell suspensions) were stained as previously described [**2**]  Additional file 2. Supplemental tables
Genes (19): TRPV4, DLX3, EGLN3, USP5, RARA, MAPK7, NELFE, HERPUD1, E2F4, ACTR1A, BRPF1, GSDMD, PARP3, LRP8, TESC, NR4A3, LGALS9, AATF, NUAK2

Column: 12967_2017_1252_MOESM2_ESM.xlsx-Table_S5_Gene_Sets_AML-NR-Unnamed_126
Caption: was performed. Cell suspensions (from viably frozen cell suspensions) were stained as previously described [**2**]  Additional file 2. Supplemental tables
Genes (19): ENG, E2F4, HBEGF, DLL1, CTSB, STK40, TESC, TRPV4, PLSCR3, RNF144B, RCVRN, ZMIZ1, JAK3, TFEB, MAPKAPK3, LGALS9, LIMK1, RARA, DUSP1

Column: 12967_2017_1252_MOESM2_ESM.xlsx-Table_S5_Gene_Sets_AML-NR-Unnamed_127
Caption: was performed. Cell suspensions (from viably frozen cell suspensions) were stained as previously described [**2**]  Additional file 2. Supplemental tables
Genes (17): RARA, AATF, RAB34, VPS28, LAMTOR1, DUSP2, CXCR4, IQSEC1, ZMIZ1, ENG, MAP2K7, DLL1, IL11, DUSP1, NR4A3, LGALS1, TET3

Column: 12967_2017_1252_MOESM2_ESM.xlsx-Table_S5_Gene_Sets_AML-NR-Unnamed_128
Caption: was performed. Cell suspensions (from viably frozen cell suspensions) were stained as previously described [**2**]  Additional file 2. Supplemental tables
Genes (16): ENG, HERPUD1, NUAK2, RAB13, SRGAP3, DUSP2, LRRK1, NELFE, PARP3, E2F4, TRIM8, LGALS9, LRPAP1, DLL1, ILK, STK40

Column: 12967_2017_1252_MOESM2_ESM.xlsx-Table_S5_Gene_Sets_AML-NR-Unnamed_129
Caption: was performed. Cell suspensions (from viably frozen cell suspensions) were stained as previously described [**2**]  Additional file 2. Supplemental tables
Genes (13): LRRK1, TFEB, AGTRAP, LGALS9, MAPKAPK3, UBXN1, MFN2, INTS1, CHCHD2, RCVRN, VPS28, ZMIZ1, RNF144B

Column: 12967_2017_1252_MOESM2_ESM.xlsx-Table_S5_Gene_Sets_AML-NR-Unnamed_130
Caption: was performed. Cell suspensions (from viably frozen cell suspensions) were stained as previously described [**2**]  Additional file 2. Supplemental tables
Genes (14): LAMTOR1, NR4A3, AATF, DAP, ALYREF, RARA, IQSEC1, PLIN3, LGALS9, IL11, CHCHD2, NUAK2, RANBP1, DLL1

Column: 12967_2017_1252_MOESM2_ESM.xlsx-Table_S5_Gene_Sets_AML-NR-Unnamed_131
Caption: was performed. Cell suspensions (from viably frozen cell suspensions) were stained as previously described [**2**]  Additional file 2. Supplemental tables
Genes (13): LGALS9, ZNF710, DPYSL2, TRIM8, RCVRN, IRF5, AATF, RGL2, E2F4, STK40, ILK, TRPV4, LIMK1

Column: 12967_2017_1252_MOESM2_ESM.xlsx-Table_S5_Gene_Sets_AML-NR-Unnamed_132
Caption: was performed. Cell suspensions (from viably frozen cell suspensions) were stained as previously described [**2**]  Additional file 2. Supplemental tables
Genes (13): TESC, ENG, RARA, ALYREF, ZMIZ1, NELFE, RNF2, NR4A3, LIMK1, TRPV4, GATAD2A, CHCHD2, IRF7

Column: 12967_2017_1252_MOESM2_ESM.xlsx-Table_S5_Gene_Sets_AML-NR-Unnamed_133
Caption: was performed. Cell suspensions (from viably frozen cell suspensions) were stained as previously described [**2**]  Additional file 2. Supplemental tables
Genes (12): DUSP1, TRPV4, RARA, ITGA5, E2F4, ALYREF, VPS28, INTS1, DLL1, LAMTOR1, AATF, EHMT1

Column: 12967_2017_1252_MOESM2_ESM.xlsx-Table_S5_Gene_Sets_AML-NR-Unnamed_134
Caption: was performed. Cell suspensions (from viably frozen cell suspensions) were stained as previously described [**2**]  Additional file 2. Supplemental tables
Genes (11): DAP, ARHGEF11, ZMIZ1, HBEGF, ENG, RGL2, STK40, LGALS9, NR4A3, CHCHD2, AATF

Column: 12967_2017_1252_MOESM2_ESM.xlsx-Table_S5_Gene_Sets_AML-NR-Unnamed_135
Caption: was performed. Cell suspensions (from viably frozen cell suspensions) were stained as previously described [**2**]  Additional file 2. Supplemental tables
Genes (9): DUSP1, IRF5, DLL1, TRPV4, ENG, ITGB2, LGALS1, RALGDS, CHCHD2

Column: 12967_2017_1252_MOESM2_ESM.xlsx-Table_S5_Gene_Sets_AML-NR-Unnamed_136
Caption: was performed. Cell suspensions (from viably frozen cell suspensions) were stained as previously described [**2**]  Additional file 2. Supplemental tables
Genes (7): DUSP2, LGALS9, AATF, DDIT3, IRF7, RANBP1, ALYREF

Column: 12967_2017_1252_MOESM2_ESM.xlsx-Table_S5_Gene_Sets_AML-NR-Unnamed_137
Caption: was performed. Cell suspensions (from viably frozen cell suspensions) were stained as previously described [**2**]  Additional file 2. Supplemental tables
Genes (8): JAK3, ENG, LRRK1, ITGA5, EGLN3, SIDT2, AATF, CHCHD2

Column: 12967_2017_1252_MOESM2_ESM.xlsx-Table_S5_Gene_Sets_AML-NR-Unnamed_138
Caption: was performed. Cell suspensions (from viably frozen cell suspensions) were stained as previously described [**2**]  Additional file 2. Supplemental tables
Genes (8): ALYREF, CXCR4, ENG, ENO1, RARA, ARHGEF11, LGALS1, RNF2

Column: 12967_2017_1252_MOESM2_ESM.xlsx-Table_S5_Gene_Sets_AML-NR-Unnamed_139
Caption: was performed. Cell suspensions (from viably frozen cell suspensions) were stained as previously described [**2**]  Additional file 2. Supplemental tables
Genes (6): EIF4EBP1, ARHGEF10L, ITGB2, HBEGF, MFN2, AATF

Column: 12967_2017_1252_MOESM2_ESM.xlsx-Table_S5_Gene_Sets_AML-NR-Unnamed_140
Caption: was performed. Cell suspensions (from viably frozen cell suspensions) were stained as previously described [**2**]  Additional file 2. Supplemental tables
Genes (6): ENG, PLSCR3, TRPV4, RCVRN, LGALS9, DDIT3

Column: 12967_2017_1252_MOESM2_ESM.xlsx-Table_S6_Immune_gene_sets-Table_S6
Caption: was performed. Cell suspensions (from viably frozen cell suspensions) were stained as previously described [**2**]  Additional file 2. Supplemental tables
Genes (117): LGALS1, CD300E, PIK3AP1, SIRT2, MYD88, PYCARD, GPI, PI4K2A, ABR, APOA2, LILRB4, NR4A3, IRF9, ARRB2, JAK3, RELT, SBNO2, DLL1, PRAM1, HCK, OSCAR, WAS, PSMB3, ERCC1, STXBP2, CEBPB, LILRB1, STK11, GAB2, CRLF2, ITGB2, RARA, ADA, FOS, SEMA4A, SLC26A6, CCL11, TFE3, RBCK1, GPX1, ICAM1, MAPK3, FES, MYO1F, HMOX1, CSF1R, LILRB2, PIK3R6, LAMP1, LAT2, VEGFA, ADAM15, TUBB4B, MAPKAPK3, ICOSLG, THEMIS2, POU2F2, SIGLEC16, C5AR1, SASH3, VSIR, STOML2, OTUB1, TNFAIP3, ORAI1, TNFSF13B, CSK, PRELID1, MAP2K7, CFP, TYK2, NR1H2, TGFB1, VSIG4, GAS6, CLEC10A, OSM, NFKBIA, BCL3, MYO1G, STX11, SIGLEC9, UNC13D, DEFB125, IRF5, CYFIP1, CD4, LAIR1, TYROBP, CCL3, GSDMD, PLD2, PSMC4, CD14, LGALS9, PSMD3, RGS1, CXCL2, ITGAM, DEFB118, ADAM8, LIMK1, SHFL, CUEDC2, CTSB, FGR, ADM, TRIM8, SOCS3, THBS1, CD300C, PKN1, NOTCH1, TFEB, PDE4B, IRF7, SECTM1

Column: 12967_2017_1252_MOESM2_ESM.xlsx-Table_S6_Immune_gene_sets-Unnamed_1
Caption: was performed. Cell suspensions (from viably frozen cell suspensions) were stained as previously described [**2**]  Additional file 2. Supplemental tables
Genes (54): PYCARD, BCL3, HMOX1, CSK, ITGAM, LILRB1, PRELID1, GAS6, SASH3, LGALS9, ABR, STXBP2, PI4K2A, CEBPB, PRAM1, FES, STX11, MYD88, MYO1F, CCL3, CD4, TYROBP, ICOSLG, ERCC1, WAS, PIK3R6, PKN1, RARA, PLD2, TNFSF13B, SBNO2, LAMP1, JAK3, NR4A3, TNFAIP3, POU2F2, FGR, ADA, UNC13D, GAB2, ITGB2, LAT2, SEMA4A, ADAM8, STOML2, TGFB1, VSIG4, LILRB2, VSIR, LGALS1, THBS1, STK11, DLL1, ICAM1

Column: 12967_2017_1252_MOESM2_ESM.xlsx-Table_S6_Immune_gene_sets-Unnamed_2
Caption: was performed. Cell suspensions (from viably frozen cell suspensions) were stained as previously described [**2**]  Additional file 2. Supplemental tables
Genes (19): CCL3, GAB2, PRAM1, UNC13D, LGALS9, STX11, FGR, NR4A3, ABR, HMOX1, SBNO2, PLD2, STXBP2, LAT2, PYCARD, TYROBP, MYO1F, PI4K2A, FES

Column: 12967_2017_1252_MOESM2_ESM.xlsx-Table_S6_Immune_gene_sets-Unnamed_3
Caption: was performed. Cell suspensions (from viably frozen cell suspensions) were stained as previously described [**2**]  Additional file 2. Supplemental tables
Genes (39): SEMA4A, STK11, NFKBIA, TFE3, SBNO2, ERCC1, CCL3, LILRB2, IRF7, BCL3, LGALS1, TYROBP, LGALS9, CEBPB, POU2F2, DLL1, RARA, PRELID1, ADA, GAS6, CSF1R, SASH3, TNFAIP3, LILRB1, ITGAM, MAPK3, LILRB4, TGFB1, GAB2, PKN1, JAK3, CXCL2, CD4, NOTCH1, PIK3R6, VEGFA, FES, FOS, ADAM8

Column: 12967_2017_1252_MOESM2_ESM.xlsx-Table_S6_Immune_gene_sets-Unnamed_4
Caption: was performed. Cell suspensions (from viably frozen cell suspensions) were stained as previously described [**2**]  Additional file 2. Supplemental tables
Genes (18): STX11, UNC13D, PI4K2A, LAT2, PRAM1, LAMP1, ABR, FGR, NR4A3, LGALS9, PLD2, HMOX1, STXBP2, HCK, FES, MYO1F, GAB2, CCL3

Column: 12967_2017_1252_MOESM2_ESM.xlsx-Table_S6_Immune_gene_sets-Unnamed_5; 12967_2017_1252_MOESM2_ESM.xlsx-Table_S6_Immune_gene_sets-Unnamed_6
Caption: was performed. Cell suspensions (from viably frozen cell suspensions) were stained as previously described [**2**]  Additional file 2. Supplemental tables
Genes (33): SBNO2, LGALS9, DLL1, MYO1F, ADA, ICAM1, LGALS1, LAMP1, JAK3, HMOX1, PYCARD, TYROBP, ABR, STX11, CCL3, FGR, RARA, BCL3, ICOSLG, GAB2, FES, PLD2, LAT2, ERCC1, NR4A3, STXBP2, PRAM1, UNC13D, PI4K2A, SEMA4A, TNFAIP3, LILRB1, TGFB1

Column: 12967_2017_1252_MOESM2_ESM.xlsx-Table_S6_Immune_gene_sets-Unnamed_7
Caption: was performed. Cell suspensions (from viably frozen cell suspensions) were stained as previously described [**2**]  Additional file 2. Supplemental tables
Genes (86): NR4A3, LILRB4, CD4, LAMP1, SIGLEC9, PSMD3, LILRB2, MAPKAPK3, TNFSF13B, PRELID1, MYD88, CTSB, CCL3, CXCL2, GPX1, C5AR1, ICOSLG, RBCK1, CUEDC2, FES, TYROBP, SOCS3, CYFIP1, LGALS1, WAS, GAS6, DLL1, SASH3, VSIG4, PIK3R6, PLD2, MYO1G, CSK, LAIR1, TYK2, VEGFA, APOA2, PRAM1, ITGB2, PIK3AP1, ADAM8, IRF7, FOS, STXBP2, LAT2, CFP, TNFAIP3, OSCAR, THEMIS2, CD300E, LIMK1, HMOX1, PYCARD, LGALS9, ITGAM, CSF1R, MYO1F, THBS1, ABR, LILRB1, PSMB3, STOML2, STK11, ICAM1, PKN1, CD14, PDE4B, NR1H2, TGFB1, NOTCH1, RARA, MAPK3, MAP2K7, ADA, JAK3, FGR, HCK, UNC13D, ARRB2, CEBPB, CD300C, NFKBIA, PSMC4, VSIR, TFE3, GAB2

Column: 12967_2017_1252_MOESM2_ESM.xlsx-Table_S6_Immune_gene_sets-Unnamed_8
Caption: was performed. Cell suspensions (from viably frozen cell suspensions) were stained as previously described [**2**]  Additional file 2. Supplemental tables
Genes (40): IRF7, LGALS9, ICOSLG, RARA, SEMA4A, PRELID1, ADAM8, SBNO2, SASH3, TNFAIP3, GAB2, CD4, PKN1, LILRB4, TYROBP, ERCC1, POU2F2, TGFB1, CEBPB, MAPK3, VEGFA, DLL1, ADA, LILRB2, PIK3R6, FES, CCL3, STK11, NFKBIA, FOS, BCL3, GAS6, TFE3, LILRB1, ITGAM, CSF1R, CXCL2, LGALS1, NOTCH1, JAK3

Column: 12967_2017_1252_MOESM2_ESM.xlsx-Table_S6_Immune_gene_sets-Unnamed_9
Caption: was performed. Cell suspensions (from viably frozen cell suspensions) were stained as previously described [**2**]  Additional file 2. Supplemental tables
Genes (20): TFE3, GAB2, ITGAM, TGFB1, ADAM8, LILRB4, LGALS9, IRF7, NFKBIA, SBNO2, RARA, CSF1R, VEGFA, LILRB1, CEBPB, FOS, CCL3, TYROBP, DLL1, FES

Column: 12967_2017_1252_MOESM2_ESM.xlsx-Table_S6_Immune_gene_sets-Unnamed_10
Caption: was performed. Cell suspensions (from viably frozen cell suspensions) were stained as previously described [**2**]  Additional file 2. Supplemental tables
Genes (60): TUBB4B, SBNO2, VSIG4, SASH3, GAB2, PI4K2A, WAS, CFP, PIK3R6, CCL3, CYFIP1, PKN1, CEBPB, MYO1F, CRLF2, LGALS1, TYROBP, HCK, CUEDC2, MYO1G, LGALS9, ICAM1, JAK3, IRF9, ADA, CXCL2, MYD88, IRF5, NR4A3, POU2F2, UNC13D, ERCC1, TNFAIP3, SEMA4A, LIMK1, LAMP1, VSIR, LAT2, SHFL, STX11, ABR, MAPK3, LILRB1, TGFB1, ARRB2, STXBP2, FES, APOA2, PYCARD, CD4, HMOX1, PLD2, BCL3, ICOSLG, IRF7, RARA, FGR, PRAM1, DLL1, C5AR1

Column: 12967_2017_1252_MOESM2_ESM.xlsx-Table_S6_Immune_gene_sets-Unnamed_11
Caption: was performed. Cell suspensions (from viably frozen cell suspensions) were stained as previously described [**2**]  Additional file 2. Supplemental tables
Genes (32): JAK3, TYROBP, TGFB1, LILRB4, LGALS1, GAS6, PIK3R6, CEBPB, ITGAM, GAB2, VEGFA, CD4, ADAM8, LGALS9, BCL3, CSF1R, SBNO2, POU2F2, FOS, LILRB1, PRELID1, ADA, IRF7, RARA, STK11, SEMA4A, TNFAIP3, LILRB2, CCL3, DLL1, TFE3, SASH3

Column: 12967_2017_1252_MOESM2_ESM.xlsx-Table_S6_Immune_gene_sets-Unnamed_12
Caption: was performed. Cell suspensions (from viably frozen cell suspensions) were stained as previously described [**2**]  Additional file 2. Supplemental tables
Genes (21): STX11, MYO1F, LGALS9, PYCARD, FES, HMOX1, LAT2, TGFB1, ABR, NR4A3, PLD2, PI4K2A, STXBP2, PRAM1, GAB2, SBNO2, FGR, THBS1, CCL3, UNC13D, TYROBP

Column: 12967_2017_1252_MOESM2_ESM.xlsx-Table_S6_Immune_gene_sets-Unnamed_13
Caption: was performed. Cell suspensions (from viably frozen cell suspensions) were stained as previously described [**2**]  Additional file 2. Supplemental tables
Genes (72): APOA2, TNFSF13B, OSCAR, WAS, TNFAIP3, CYFIP1, UNC13D, PRAM1, PSMD3, FGR, LGALS9, CSK, PIK3AP1, LIMK1, CD14, MAP2K7, CTSB, FES, PDE4B, MYO1G, ADA, STXBP2, PIK3R6, ABR, CUEDC2, LILRB2, RBCK1, CFP, C5AR1, ARRB2, NFKBIA, TGFB1, VSIG4, IRF7, LILRB1, PSMC4, ADAM8, THEMIS2, GAB2, CD300C, MAPK3, CD300E, LAIR1, PLD2, STK11, ITGAM, LAMP1, NR1H2, RARA, MAPKAPK3, MYO1F, STOML2, CD4, ITGB2, PSMB3, PKN1, FOS, SIGLEC9, SOCS3, NR4A3, HCK, PYCARD, SASH3, LAT2, HMOX1, TYROBP, VSIR, ICAM1, JAK3, MYD88, TYK2, GPX1

Column: 12967_2017_1252_MOESM2_ESM.xlsx-Table_S6_Immune_gene_sets-Unnamed_14
Caption: was performed. Cell suspensions (from viably frozen cell suspensions) were stained as previously described [**2**]  Additional file 2. Supplemental tables
Genes (17): CXCL2, CCL3, UNC13D, LGALS9, PI4K2A, STX11, GAB2, PLD2, FGR, MYO1F, HMOX1, ABR, PRAM1, FES, LAT2, STXBP2, NR4A3

Column: 12967_2017_1252_MOESM2_ESM.xlsx-Table_S6_Immune_gene_sets-Unnamed_15
Caption: was performed. Cell suspensions (from viably frozen cell suspensions) were stained as previously described [**2**]  Additional file 2. Supplemental tables
Genes (39): GAS6, CD4, CSK, UNC13D, LGALS1, LAMP1, DLL1, VSIR, PIK3R6, LILRB1, BCL3, POU2F2, LILRB2, RARA, SEMA4A, STK11, VSIG4, TNFSF13B, LGALS9, ERCC1, WAS, TGFB1, JAK3, STOML2, ADA, SASH3, ICOSLG, ITGAM, STX11, PYCARD, CEBPB, PKN1, ICAM1, PRELID1, MYD88, LAT2, ITGB2, ADAM8, TNFAIP3

Column: 12967_2017_1252_MOESM2_ESM.xlsx-Table_S6_Immune_gene_sets-Unnamed_16
Caption: was performed. Cell suspensions (from viably frozen cell suspensions) were stained as previously described [**2**]  Additional file 2. Supplemental tables
Genes (17): TFE3, LILRB4, VEGFA, LILRB1, TYROBP, SBNO2, CCL3, GAB2, IRF7, CEBPB, TGFB1, FOS, ITGAM, ADAM8, RARA, CSF1R, LGALS9

Column: 12967_2017_1252_MOESM2_ESM.xlsx-Table_S6_Immune_gene_sets-Unnamed_17
Caption: was performed. Cell suspensions (from viably frozen cell suspensions) were stained as previously described [**2**]  Additional file 2. Supplemental tables
Genes (36): PRELID1, LGALS1, VSIG4, CEBPB, RARA, LILRB2, PLD2, UNC13D, LAMP1, THBS1, ADAM8, GAB2, CSK, MYD88, TNFAIP3, ADA, TGFB1, CD4, VSIR, JAK3, HMOX1, NR4A3, GAS6, STXBP2, FGR, TNFSF13B, SASH3, PRAM1, LILRB1, ICOSLG, LGALS9, ABR, FES, PKN1, PYCARD, PIK3R6

Column: 12967_2017_1252_MOESM2_ESM.xlsx-Table_S6_Immune_gene_sets-Unnamed_18
Caption: was performed. Cell suspensions (from viably frozen cell suspensions) were stained as previously described [**2**]  Additional file 2. Supplemental tables
Genes (36): FGR, CCL3, GAB2, FES, ERCC1, ICAM1, UNC13D, PIK3R6, PRAM1, TGFB1, POU2F2, LILRB1, CRLF2, LGALS9, PLD2, WAS, LAT2, LAMP1, CXCL2, STXBP2, PI4K2A, NR4A3, MYD88, MYO1G, MYO1F, ARRB2, STX11, ABR, HMOX1, VSIR, SASH3, JAK3, IRF7, TUBB4B, ICOSLG, BCL3

Column: 12967_2017_1252_MOESM2_ESM.xlsx-Table_S6_Immune_gene_sets-Unnamed_19
Caption: was performed. Cell suspensions (from viably frozen cell suspensions) were stained as previously described [**2**]  Additional file 2. Supplemental tables
Genes (11): PLD2, PRAM1, GAB2, LAMP1, LGALS9, STXBP2, UNC13D, FES, HMOX1, ABR, FGR
